Paper: PMC8062554
Gene lists read by software from the paper's tables and supplementary files (Rummagene). Names were converted to human gene symbols, whatever the organism studied; row order is not kept.

Column: 41598_2021_Article_88209.nxml--Gene
Caption: in each tumor subtypes using masked copy number segments from GDC analyzed with GISTIC **2**  Percentage of samples carrying somatic mutations in therapeutic targets in LUAD and LUSC subtypesKRASEGFRNTRK3KDRPDGFRABRAFROS1ALKNTRK2RETPDGFRBMETNTRK1ERBB2FGFR1
Genes (15): ERBB2, NTRK1, FGFR1, KRAS, ROS1, BRAF, NTRK3, KDR, ALK, EGFR, MET, RET, NTRK2, PDGFRA, PDGFRB
